Gene lists read by software from the paper's tables and supplementary files (Rummagene). Names were converted to human gene symbols, whatever the organism studied; row order is not kept.

Genes (6): ALK BRAF EGFR KRAS NRAS RET
Column: v1.xml-Table_3-Genomic_Feature_G

Paper: PMC12084872
